Paper: PMC13684977
Source: Rummagene, which extracts columns of genes from supplementary tables. Genes are given as human symbols even where the study used another organism, and not in the table's order.

Column: v1.xml-Table_3-Name
Genes (7): IL1B PTGS2 VEGFA AKT1 CTNNB1 INS CASP3
